Gene lists read by software from the paper's tables and supplementary files (Rummagene). Names were converted to human gene symbols, whatever the organism studied; row order is not kept.

Genes (7): AGTR1, COMP, FREM2, PDK4, PPP1R17, SFRP2, TENM2
Column: mmc4.xlsx-Sheet1-Table_S1_RT-qPCR_primer_sequences_in_the_current_study

Genes (397): ABCC8, ABCG2, ABHD4, ACACB, ACBD5, ACOT11, ACVR1B, ACVR1C, ADAMTS1, ADAMTS3, ADAMTS4, ADAMTS8, ADGRD2, ADIPOR2, AGTR2, AIFM3, AKR1B10, AMOTL2, ANGPT1, ANKH, ANLN, ANOS1, APC2, APLNR, APOLD1, ARHGAP19, ARHGEF4, ARL10, ASPM, ATP6V0D2, ATRNL1, BARD1, BCL2L14, BLVRA, BMF, BMPR2, BORA, BRCA1, BUB1B, C4orf33, C8G, CACYBP, CAMK1D, CAPN6, CATSPERE, CCDC102B, CCDC83, CCN1, CCNB1, CCNE2, CCNG1, CD164L2, CDC42EP4, CDC45, CDCP1, CDKN2A, CDKN3, CENPE, CENPF, CENPH, CENPI, CENPQ, CENPV, CENPW, CEP55, CFAP52, CFTR, CHADL, CHCHD10, CHST1, CHST13, CHSY1, CIDEC, CKAP2, CKS1B, CLDN11, CLGN, CLIP4, CMPK2, COMT, CPLX2, CPN1, CR1, CRTAC1, CSRNP1, CSTA, CTSC, CTSG, CTSK, CYP27C1, DCTD, DDHD2, DDIAS, DHRS12, DHRS13, DIAPH3, DIO3, DIPK1C, DMC1, DNA2, DNER, DPP4, DTL, DUSP8, DYSF, ECT2, EFR3B, EGR4, EHBP1, EPB42, EPDR1, EPHA2, EPHA8, EPHX3, ERC1, ERMN, ESCO2, EYA4, FAM124B, FAM171B, FANCC, FBXL2, FGF16, FGF9, FLRT2, FNDC1, FREM2, G6PC1, GABARAPL1, GALNT17, GBP7, GCGR, GCK, GCNT7, GFI1B, GFRA4, GINS1, GJB1, GLRX, GLYCTK, GM2A, GNAI1, GNMT, GP1BB, GPR37, GRIN3A, GSTT1, GUCY1A1, HAND2, HASPIN, HBA1, HBE1, HCLS1, HELT, HJURP, HK3, HKDC1, HMMR, HOPX, HOXD3, HOXD8, HOXD9, HPD, HPGDS, HTATIP2, HTR7, IFRD1, IGDCC3, IL13RA1, INCENP, INPP4B, IP6K3, JUN, KCNB2, KCNJ15, KCNK15, KCNK17, KCNN1, KCTD1, KIF14, KIF15, KIF18A, KIF18B, KIF1A, KIF20B, KIF21A, KIF23, KIF2C, KIF4B, KNL1, KNSTRN, KNTC1, KREMEN1, LAPTM4B, LECT2, LGALS3, LOX, LRRC52, LRRC75B, LRRCC1, LVRN, LZTS1, MAD2L1, MAFF, MAP2K6, MAPK4, MAPK8IP1, MATN3, MC5R, MCF2L2, MCL1, MCOLN2, MFNG, MGARP, MGAT4C, MGAT5, MGST1, MKI67, MSMB, MT-ATP6, MT-CO1, MT-CO2, MT-CYB, MT-ND1, MT-ND2, MT-ND3, MT-ND4, MT-ND4L, MT-ND5, MT4, MX1, MYOC, NCAPD3, NCAPG, NCAPG2, NDC80, NDEL1, NDRG4, NEDD9, NEK2, NELL2, NEXN, NGEF, NINJ1, NMRK2, NOXA1, NPAS2, NPTX1, NPTX2, NPTXR, NR4A1, NRSN1, NUAK2, NUDT2, NUF2, NUSAP1, OIP5, OLFML1, OPTC, P2RX5, PAG1, PALMD, PARPBP, PBK, PCNX2, PDGFRL, PDK4, PEX11A, PGC, PGM5, PGRMC1, PHKA2, PIANP, PITX3, PLCB2, PLCG2, PLK1, PLK4, PLPP4, POU2AF1, PPARGC1A, PPFIA4, PPP4R4, PRAM1, PRELID3A, PRRG4, PRTG, PRXL2A, PTP4A1, PVALB, PYROXD2, RAB42, RACGAP1, RAD51, RASL11A, RASSF2, RBM20, RDM1, RET, RGN, RHAG, RHCE, RHOB, RHOJ, RHPN1, RIPPLY3, RORC, RPH3A, RRM2, RSPO1, S1PR3, SARM1, SBK3, SCTR, SDC4, SDR42E1, SELENBP1, SEMA4B, SESN1, SESN2, SFRP1, SHC4, SIK1, SKA1, SLBP, SLC18A2, SLC22A4, SLC26A2, SLC38A4, SLC39A10, SLC46A2, SLC4A11, SLC51B, SLC8A3, SLC9A2, SLCO4A1, SLCO5A1, SLITRK1, SMC2, SMIM5, SMOC1, SORCS1, SPC25, SPINK5, SPSB1, ST14, ST8SIA6, STK17A, STMN1, SUCNR1, SULT4A1, SUSD5, TACR1, TECTA, TENM2, TENM3, TGM3, TGM4, TJP3, TLCD5, TLR2, TMEM117, TMEM158, TMEM184A, TMEM86A, TMT1A, TNFRSF18, TNFRSF6B, TNFSF10, TNNI3K, TOP2A, TPX2, TRAIP, TRIM2, TRIM66, TRPC7, TRPV2, TSPO, TSPO2, TTK, TTPA, TTR, TUBAL3, TYMS, UGT8, UNC93A, USP12, VAMP2, VIM, VSIG1, VSTM2B, VWF, WDR86, XG, XYLT1, ZDHHC2, ZRANB3
Column: mmc6.xlsx-AB-Unnamed_1

Genes (303): A2M, A4GNT, ACP5, ADCY1, ADGB, ADH1C, ADH6, ADM, ADRA2A, ADRA2C, AGO2, AK7, AK8, AK9, ALB, AMIGO3, ANGPTL3, ANKRD52, AP3M2, APOA1, APOA4, APOH, APTX, AQP11, AQP5, ARSG, ATP6V0D2, BDKRB1, BHLHE40, BMP4, BPIFB6, C1orf116, C21orf58, C22orf23, C5AR1, C8orf88, CACNA1S, CAPN8, CATIP, CCDC146, CCDC33, CCDC39, CCDC57, CCDC60, CCN1, CCN5, CCNJ, CD164L2, CD1C, CDHR3, CDS1, CELF3, CEP57L1, CFAP100, CFAP126, CFAP144, CFAP161, CFAP45, CFAP57, CFAP61, CFAP77, CHAC1, CHRM4, CHRM5, CIART, CLDN15, CNGA2, CNKSR2, CNMD, COL9A1, COL9A3, COMTD1, CR1, CREB3L3, CREBBP, CREG1, CRYBB3, CSPG5, CTSK, CTSZ, CTXN2, CYP3A5, CYP4V2, DEFB4A, DEGS2, DHX58, DNAAF11, DNAAF6, DNAH5, DNAH9, DNAI1, DNAI2, DNAJA4, DNAJB1, DNAJB4, DNAJC28, DOK7, DPP7, DRAXIN, DRC1, DRC11, DRC2, DRP2, DTHD1, DUSP15, DUSP26, E2F5, ENKUR, ENPP3, EP300, EPHA10, EPHX3, ERBB2, ERCC6L, ERICH3, ERICH6, ESRRB, FAAP24, FAM107A, FAM167A, FAM221A, FGA, FGB, FGF9, FGG, FHAD1, FN3K, FNDC5, FOXA2, FOXG1, FOXJ1, FRMD1, FRMD7, FRMPD2, FXR1, FZD3, GABRQ, GABRR1, GAL3ST1, GBP7, GCGR, GJB5, GLYCTK, GM2A, GPNMB, HAPLN2, HEBP2, HINT1, HMGCS2, HOXA7, HOXA9, HOXB9, HSD17B2, HSP90AA1, HSPA2, HSPA4, HSPA4L, HSPB2, HSPH1, HYCC2, HYDIN, IFIT5, IGF2BP3, IL5, IMPG2, INCENP, INHBB, IQCH, IQUB, IRX5, ISCA1, ITFG2, ITIH3, JMJD6, JUND, KAT2A, KCNH1, KCNK2, KCTD19, KHDC4, KLHL22, KLHL31, KLHL33, KMO, KNG1, KRT80, LAD1, LATS1, LCAT, LECT2, LHX8, LINGO3, LPP, LRFN3, LRGUK, LRRC3C, LRRC46, LRRIQ1, MACF1, MAK, MAMDC4, MDH1B, MORC4, MTCP1, NGFR, NHEJ1, NRAP, NRN1L, NUP210, NYX, OGDHL, OSBPL6, OSGEPL1, OTUD1, PACRG, PAPPA, PCDH15, PDE1B, PGAP1, PGAP6, PKP3, PLA2G10, PLA2G12B, PLAC8L1, PLG, PMEL, PNPLA1, POLQ, POU3F4, PPDPFL, PPIL6, PPP1R36, PRC1, PROZ, PTPN5, RAB36, RASL11A, RDM1, REEP6, RFX3, RIMBP2, RNF182, ROPN1L, RSPH1, RSPH14, RSRP1, RUBCN, SAXO2, SCG2, SENP8, SERPINC1, SERTAD4, SGPP2, SH3BGR, SKA3, SLAIN1, SLC22A1, SLC22A16, SLC25A42, SLC2A2, SLC35F1, SLC3A1, SLC47A2, SNTN, SPACA9, SPINK5, SPINK7, SPOCK3, SRCIN1, SRL, SRRM4, SSTR1, STK17A, SULT6B1, SUPV3L1, TADA1, TAS1R3, TBCEL, TECTA, TEKT2, TEKTIP1, TFB2M, TFF3, TINCR, TJP3, TMEM132D, TMEM61, TMPRSS6, TNRC6B, TNS4, TOGARAM2, TRIM24, TRPM1, UNC45B, USP13, VIL1, VSIG1, VTN, WDR27, WNT16, WNT2B, WNT8A, ZBBX
Column: mmc6.xlsx-LU-Unnamed_1

Genes (909): AACS, ABCA9, ABHD1, ABHD2, ABL2, ACACA, ACCS, ACKR2, ACOD1, ACOT11, ACOT13, ACOX2, ACSBG1, ACSM5, ACSS3, ACVR1C, ACY1, ADAMTS17, ADAMTS9, ADH1C, ADH6, ADK, AEN, AFMID, AGAP1, AGPAT3, AGXT, AGXT2, AHNAK2, AK3, AK4, AKAIN1, AKAP13, AKR1D1, ALAS1, ALDH18A1, ALDH1A1, ALDH2, ALDH4A1, ALDH9A1, ALG14, ALPI, AMN, AMT, ANXA2, ANXA5, AOAH, AOC1, AP2S1, APELA, APOA1, APOA2, APOC3, AQP11, ARFGAP3, ARHGEF10, ARHGEF28, ARHGEF4, ARID3A, ARL10, ARRDC3, ARSB, ARTN, AS3MT, ASB2, ASNS, ASPA, ATG13, ATOH8, ATP2A3, ATP2B1, ATP5F1D, ATP5F1E, ATP5IF1, ATP5MC1, ATP5MC2, ATP5ME, ATP5MF, ATP5MG, ATP5MJ, ATP5MK, ATP5PB, ATP5PD, ATP5PF, ATP6V0D2, ATP7B, ATRN, AWAT1, B3GNT2, B4GALNT4, BAAT, BABAM2, BAG2, BARD1, BBIP1, BCAP29, BCKDHA, BEAN1, BHLHE40, BHLHE41, BICD2, BIRC5, BLK, BLOC1S1, BMAL1, BMPR1B, BORA, BRIP1, BSPRY, BST2, BTG2, BUB1, BUB1B, C12orf75, C1QL1, C1orf116, C22orf39, C2CD2, C3orf18, C5AR1, CA14, CA6, CA9, CACNA1H, CAMK2D, CAMK2N1, CAPN13, CAPN5, CARD10, CARD11, CARNS1, CASKIN2, CASTOR2, CBL, CBX7, CCDC40, CCDC57, CCDC69, CCNA2, CCNB1, CCNB3, CCR2, CCS, CD200, CD274, CD28, CD38, CD74, CD83, CD86, CDC20, CDCA2, CDCA3, CDHR2, CDHR3, CDK19, CDO1, CDON, CEBPA, CENPE, CENPF, CENPN, CENPO, CENPW, CEP19, CEP44, CETP, CFAP45, CFAP52, CFAP73, CFAP99, CGREF1, CHAC2, CHCHD2, CHLSN, CHST7, CHURC1, CIART, CKAP2, CLCN1, CLCN2, CLDN2, CLDND1, CLIP4, CLYBL, CMKLR1, CMPK2, CMTM7, CMTR1, CNKSR1, CNPY3, CNR1, COL27A1, COL8A1, COLQ, CORO2B, CORO6, CORO7, COTL1, COX14, COX4I1, COX5B, COX6A1, COX6C, COX7B, COX7C, COX8A, COXFA4, CPEB2, CPLANE1, CPQ, CPT1A, CREB3L2, CRISP2, CRTAM, CRYGN, CRYL1, CS, CSF1R, CSF2RB, CSRNP1, CTSK, CUX2, CX3CL1, CX3CR1, CYP17A1, CYP1A1, CYP1A2, CYP27C1, CYP2C18, CYP7A1, CYSLTR2, DACH2, DAGLA, DBF4B, DCBLD1, DCDC2, DCLK2, DDC, DDX60, DENND11, DENND2B, DEPDC1, DERA, DGKZ, DHRS4, DIS3, DLAT, DLC1, DLGAP5, DMD, DNAH10, DNAJC6, DNASE2B, DNM3, DPP7, DPYSL2, DRAXIN, DRC7, DSG2, DSP, DST, DUSP8, DYNC2LI1, DZANK1, ECH1, ECI1, ECT2, ELAPOR1, ELAPOR2, ELOVL6, ENHO, ENKD1, ENPP6, ENPP7, EPCAM, EPCIP, EPHX3, EPSTI1, ERCC6L, ESPL1, ESPN, ESYT3, ETV7, EVA1C, FABP3, FAH, FAM110B, FAM185A, FANCB, FANCI, FANCL, FAP, FAR1, FASN, FAXDC2, FBLN7, FBP2, FBXO39, FDFT1, FDPS, FER, FETUB, FGF23, FGFR2, FGL2, FIGNL2, FMC1, FMO3, FN3K, FNDC3B, FNDC4, FOLR3, FOXM1, FOXN2, FOXP4, FOXRED1, FRMD3, FYB1, FYCO1, FZD2, G0S2, GAMT, GAPDH, GATA5, GATM, GBE1, GBP7, GCAT, GCDH, GCNT1, GCNT2, GCSH, GFRA2, GIMAP6, GJB1, GLCCI1, GNG11, GNMT, GOT2, GPAT3, GPD1, GPM6B, GPR34, GPR37L1, GPR55, GPT2, GPX2, GPX3, GREM2, GRHL3, GRHPR, GRIN2C, GRTP1, GSN, GSTA3, GSTCD, GSTM2, GSTZ1, GTSE1, GYG2, GZMA, GZMM, H2AJ, H3C15, HACL1, HAPLN3, HAVCR1, HBA1, HCK, HEMK1, HEMK2, HES4, HEXD, HEXIM1, HHEX, HIGD2A, HINT1, HJURP, HKDC1, HMCES, HMGA2, HMGCS1, HMMR, HOGA1, HOXB3, HPGDS, HPSE, HPX, HRG, HS2ST1, HSD17B11, HSD17B13, HSD17B7, HSD3B1, HTR1B, HTR1D, HTR7, IARS1, ICA1, ID3, IDO2, IDUA, IFI6, IFIT5, IFNLR1, IGF2, IGFALS, IGFBP4, IGLL1, IL11RA, IL18, IL2RA, IL7R, ILDR1, INHBA, INPP5D, INPP5J, IPO5, IRAK1BP1, IRF4, IRS4, ITGA4, ITPRID2, JAG1, JCHAIN, KBTBD11, KCNA3, KCNJ16, KCNMA1, KCNN3, KCTD6, KHK, KIAA1210, KIAA1549, KIF15, KIF20A, KIF20B, KIF23, KIF2C, KIF3C, KIF4B, KIFBP, KLF10, KLF12, KLF15, KLHL36, KPNA2, KPTN, KSR1, L3MBTL3, LACC1, LAD1, LAMTOR2, LCAT, LCP1, LDAH, LDLRAD3, LEAP2, LEF1, LGI1, LGR5, LIMK1, LMBR1L, LNPEP, LOXL3, LPAR1, LPAR2, LPIN1, LPL, LRFN5, LRP2, LSAMP, LTBP2, LURAP1L, LYPLAL1, MAB21L4, MANF, MAOA, MAOB, MAP3K3, MAP3K5, MAP3K7CL, MARCO, MASTL, MB21D2, MBOAT2, MCF2L, MCTP1, MDFIC, MDH1B, MDK, ME1, MED29, METAP1D, METRN, MEX3B, MFGE8, MFN2, MGAT5, MGST3, MICOS13, MIS18A, MKI67, MLF1, MMP23B, MN1, MOCOS, MOGAT1, MPND, MRAP, MRC2, MRPL16, MRPL2, MRPL24, MRPL27, MRPL43, MRPL55, MRPS12, MRPS18C, MRPS21, MRTFA, MSLN, MSMB, MT-ATP6, MT-CO1, MT-CO2, MT-CO3, MT-CYB, MT-ND1, MT-ND2, MT-ND3, MT-ND4, MT-ND6, MTCH2, MTCL2, MTFMT, MTFR2, MTHFD2, MUSTN1, MX1, MYBL1, MYO16, MYOM1, MYORG, N4BP2, N4BP2L1, NAXE, NCAPD3, NCAPG, NCAPG2, NCBP2AS2, NCEH1, NDUFA1, NDUFA11, NDUFA13, NDUFA2, NDUFA6, NDUFAB1, NDUFB10, NDUFB2, NDUFB3, NDUFB5, NDUFB6, NDUFB8, NDUFC2, NDUFS2, NDUFS5, NDUFS6, NDUFS7, NDUFS8, NDUFV1, NEBL, NEDD8, NET1, NEURL1, NFIA, NHERF1, NID1, NKIRAS1, NMRAL1, NOXA1, NPAS2, NPC2, NPFFR2, NPR2, NQO1, NR0B1, NR1I3, NRAP, NREP, NRSN1, NSG2, NT5C3A, NT5DC4, NTNG1, NUDT8, NUF2, NUGGC, NUP210, NUSAP1, NXPH2, OASL, OGDH, OPA3, OSBPL10, OSBPL3, OTOP3, OXSM, P2RX2, PAICS, PAK6, PAPLN, PARK7, PBDC1, PBK, PBLD, PCBP4, PCDH20, PCGF3, PCP4L1, PCSK9, PCTP, PDCD4, PDE11A, PDE4C, PDGFA, PDHA2, PEAR1, PER3, PEX5L, PFKFB4, PFKM, PGAP6, PGC, PGM2L1, PGPEP1L, PHETA1, PHKA2, PIANP, PID1, PIGBOS1, PIK3CD, PIK3R1, PIK3R5, PIM3, PIN4, PINX1, PISD, PLA2R1, PLAU, PLD1, PLEKHA6, PLEKHD1, PLK1, PLXNC1, PMEPA1, PML, POC5, POFUT3, POLR3G, POLR3K, PPAT, PPDPF, PPEF1, PPEF2, PPFIA2, PPIA, PPIL1, PPM1E, PPM1K, PPP1R16B, PPP1R3B, PPP1R3C, PRC1, PREX1, PRKACA, PRKAG3, PRKCD, PRKG1, PRR11, PRRT1B, PSTPIP1, PTGR2, PTGS2, PTMS, PTPRC, PTPRU, PTRHD1, PUDP, QPCT, RAB23, RAB25, RACGAP1, RAD23B, RADIL, RAPGEFL1, RARRES2, RASA4B, RASD1, RASGEF1A, RASSF3, RDH8, RDM1, REC8, REEP5, REEP6, RETSAT, RFX3, RGSL1, RHCE, RHOBTB1, RIMKLB, RIPK2, RMDN1, RNF186, RNF213, RNLS, ROMO1, RPS27L, RPS6KA3, RRAD, RRBP1, RTN4IP1, RTP2, RUMY1, RUNX3, RUSC2, RXFP2, RYR3, S100A10, S100A6, S100Z, SACK1D, SAMD9L, SAMSN1, SARDH, SASH1, SCD, SCRN1, SCTR, SDHAF2, SDSL, SEC14L2, SEC14L3, SEC14L5, SEC16B, SECISBP2L, SEMA5B, SEPTIN4, SERF2, SERTM1, SFMBT1, SFTPA1, SGK2, SGO1, SH3PXD2B, SH3TC2, SH3YL1, SHE, SHISA5, SHLD2, SHTN1, SIPA1L2, SLC12A5, SLC12A8, SLC12A9, SLC19A2, SLC22A5, SLC25A12, SLC25A21, SLC25A33, SLC2A12, SLC2A5, SLC2A6, SLC35E4, SLC39A10, SLC41A3, SLC45A4, SLC46A2, SLC4A4, SLC51A, SLC5A9, SLC6A2, SLCO1A2, SLCO2B1, SLIRP, SLIT3, SMAD7, SMC2, SMC4, SMIM3, SMTNL1, SOD1, SOX7, SOX8, SPEG, SPINK5, SPOPL, SRCIN1, SRRM4, SRXN1, SSPN, SSTR2, ST6GALNAC2, ST8SIA5, STAMBPL1, STAP2, STARD13, STAT1, STAT4, STK17A, STK24, STMN1, STOML3, SUGCT, SULT1B1, SZRD1, TAF10, TAGLN, TAGLN2, TBXAS1, TCN2, TERF1, TESK1, THBS2, THEM4, THRSP, THSD7B, THY1, TIMM10, TIMM13, TIMP4, TJP3, TKFC, TLCD1, TLCD4, TLR3, TLR5, TLR7, TM4SF4, TMCC2, TMEM109, TMEM141, TMEM17, TMEM220, TMEM221, TMEM258, TMEM37, TMEM53, TMPPE, TMPRSS12, TNFAIP2, TNFSF15, TNNC1, TNNI3K, TOB2, TOP2A, TOR3A, TPGS2, TPP1, TRAIP, TRIM24, TRIM47, TRPA1, TRPC7, TRPT1, TSHZ1, TSPO2, TST, TTC36, TTPA, TTR, TTYH3, TUBB6, TULP3, TYW3, UBAP1L, UBE2QL1, UBE2U, UBL5, UCHL1, UGT1A1, UNC5B, UPF1, UQCR10, UQCR11, UQCRHL, UQCRQ, UROC1, USP2, VASN, VCAM1, VCPIP1, VDR, VMA12, VPS37D, VWDE, WDFY3, WDR31, WDR64, WEE1, WNT4, XKRX, ZFP36L1, ZMAT3, ZNF185, ZNFX1, ZP1
Column: mmc6.xlsx-LI-Unnamed_1

Genes (239): ABTB2, ADAMTS12, ADAMTS6, ADCY2, ADCY3, ADCY8, ADGRA1, ADGRL2, ADGRL3, AKAP5, ALDH9A1, ALDOC, ANAPC16, ANKH, ANKRD31, ANTXRL, AP2S1, APC2, ARPP21, ASB12, ASCL2, ATP2B2, ATP5MG, ATP6V0C, ATP6V0D2, ATRNL1, BBOX1, BLOC1S1, BOLA3, BRSK1, C1QTNF8, C2CD2L, CACNA1E, CCDC149, CCDC170, CDC42BPA, CDH13, CEMIP, CENPA, CFDP1, CHAC1, CIITA, CLSTN2, CNPY2, CNTN4, COPZ1, CORIN, COX5B, CREB5, CTBS, CYFIP2, CYTL1, DAAM2, DBX2, DIP2B, DNAH10, DNAH3, DNAH9, DNTTIP1, DOCK1, DPP7, DSG2, E2F1, EDIL3, EEIG1, EHF, EIF2B4, EML6, ENPP3, EP400, EPB41L5, EPB42, EPHA4, EPHA7, EPHX3, ERICH6, EXOC3L4, FABP4, FAM117B, FAT4, FHAD1, FHOD3, FIGNL2, FSTL5, GABBR2, GABRA3, GALNT13, GBP7, GLDC, GLI3, GLYCTK, GNAZ, GPATCH4, GPX4, GRID1, HBA1, HDGF, HIGD2A, HMGA2, HPDL, IDH2, IL22RA2, ILDR2, IQCM, ISCU, KALRN, KANSL2, KCNB1, KCNG3, KCNJ5, KCNK15, KCNMA1, KCNQ5, KCTD17, KIAA0408, KPTN, KRT80, KXD1, LAMB3, LAMC2, LAMTOR5, LARGE1, LCA5L, LEPR, LGALS8, LRIG3, LRP2, LRP5, LRRC8A, LRRK1, LUZP2, LZTS3, MAN1A2, MANF, MATN2, MFSD12, MGST3, MIDEAS, MRC1, MRPL12, MRPL2, MRPL24, MRPL27, MRPL55, MRPS12, MSMB, MT-CO2, MT-CYB, MT-ND2, MT-ND3, MTMR14, MX1, MYB, N4BP2, NALCN, NDUFA11, NDUFB4, NDUFS8, NFATC2, NHEJ1, NINJ2, NMRK2, NOB1, NUDT1, NUDT16L1, OGG1, OVCH1, PCSK2, PECR, PFDN5, PHF19, PITPNC1, PLXDC1, PLXNA4, POF1B, PRC1, PRELID1, PREX2, PRLHR, PRMT5, PRSS12, PSMB5, PSMD8, PTN, PTPRM, PTPRU, RDM1, REXO2, RGS16, RHAG, RICTOR, RIMBP2, RNF212, SDK1, SEL1L, SEMA5B, SH2D4A, SH3PXD2A, SKI, SLC10A4, SLC16A12, SLC16A9, SLC29A1, SLC34A2, SLC4A4, SORCS2, SOX5, SPATA13, SPON2, SPP1, SPR, SRRM4, ST6GALNAC3, STAB2, STEAP2, STUM, STXBP4, SYT13, TAF13, TENM3, THSD7A, TIMD4, TK1, TLCD1, TMEM132B, TMTC2, TOMM6, TOP2A, TRPM6, TSPO2, UBE2QL1, UNC79, UQCC6, UQCRHL, USP53, VILL, VIT, ZC3H12C, ZNF804A
Column: mmc6.xlsx-OV-Unnamed_1

Genes (193): ABHD4, ACACB, ACTA2, ADAMTSL3, ADCYAP1, ADGRV1, AGTR1, AIFM3, ALDH1A1, ALDH1A3, ANKEF1, ANO8, ARHGAP25, ART1, ATP6V0A4, ATP6V1C2, B3GALT2, BAMBI, BST2, C12orf75, C1QTNF1, C4orf33, C7, CAMK1, CASKIN1, CAV3, CCNJL, CD38, CEBPD, CENPK, CFAP52, CGN, CHGB, CHRM4, CNTFR, COL1A1, COLEC10, COMP, CSMD2, CSRP1, CSRP3, CYP1B1, DGLUCY, DHRS12, DMRTB1, DNAAF1, DNAH1, DPYSL3, DRAXIN, ENOX1, ERMN, ESM1, ETV7, FABP1, FGF10, FHL2, FKBP5, FKBP6, FMO3, FREM2, FRMPD3, FST, GABRG3, GALNT17, GBE1, GCK, GDF11, GLRX, GLUL, GM2A, GPLD1, GPR4, GRIA2, HAND1, HCN3, HEPHL1, HHATL, HPSE2, HS3ST3A1, HSD17B7, HUS1, IGSF11, IL33R, INAVA, INHBA, INO80C, IQCM, JPH3, KCNC4, KCNT1, KIAA1210, KIF18B, KIF3C, KRT40, LAD1, LCAT, LHX8, LINGO3, LSS, MAP7D2, MCM6, METTL27, MGAT4C, MYADML2, MYL1, MYOZ3, NCALD, NDP, NEB, NEFL, NETO2, NIPAL1, NME1, NPTX1, NRSN1, NSDHL, OPCML, OSTN, PAPLN, PBLD, PCBD1, PCGF3, PDGFRL, PDK4, PDLIM3, PLA2G15, PLCXD3, PLEKHO2, PPFIA4, PPP1R17, PRG4, PROKR1, PRPH, PRRG4, PTGDS, PTGER3, PTGR2, RAB19, RAI14, RASL10B, RDM1, RGS16, RGS8, RIC3, RIPK3, RNF157, RNF207, RORA, SARM1, SCN4A, SCRG1, SDR42E2, SEMA6B, SEPTIN4, SFRP2, SH2D1A, SHANK2, SHF, SHTN1, SKA1, SLC16A9, SLC26A9, SLC43A2, SLC45A2, SLC6A14, SOCS2, SPRY4, SRRM4, ST6GALNAC1, STARD10, STMN2, STUM, SVEP1, SYT11, TAGLN, TENM2, TESC, THY1, TMEFF2, TMEM158, TMEM182, TMEM215, TNC, TNFRSF6B, TPPP, TRPV3, TSPAN15, UNC5A, VIPR1, WASF3, WDR31, WNT11, ZBTB32
Column: mmc6.xlsx-HE-Unnamed_1

Genes (319): ABCA9, ACOD1, ACP5, ADAM8, ADAMTS17, ADAP2, ADCK5, ADGRG3, ADGRG5, ADRA2C, ALG14, ALOX5AP, ALPK1, ANXA7, ARHGAP15, ARHGAP27, ARHGAP45, ARPC1B, ART1, ARVCF, ASAH1, ASNS, ASS1, ATF3, ATP6AP1, ATP6V0D2, BCL11B, BEST1, BHLHA15, BID, BLK, BTK, BTN1A1, CA9, CARD11, CARD9, CARMIL2, CCL26, CCL5, CCR2, CCR5, CCR8, CD14, CD180, CD1B, CD1C, CD244, CD28, CD300LG, CD3D, CD3E, CD4, CD40LG, CD44, CD48, CD5, CD7, CD83, CD86, CD8A, CDK5RAP1, CFAP418, CLGN, COL26A1, COTL1, COX10, CRHR2, CRTAM, CSF1R, CSF2RA, CSF2RB, CST7, CSTA, CTSC, CTSD, CTSH, CTSK, CTSS, CX3CR1, CXCR5, CYB561A3, CYBA, CYBB, CYSLTR2, CYTH4, CYTIP, DEGS2, DGKQ, DHRS11, DNAAF8, DNAJC6, DNASE2B, DOCK2, DOCK8, DRAM1, EFHD2, ENO2, EPX, ERMN, ESYT3, EVI2A, FAM107B, FAM234A, FASLG, FBXO15, FCER1G, FDPS, FES, FLVCR2, FMNL1, FN1, FRMD5, FUT6, FUT7, GAREM1, GDF3, GLB1L2, GLIPR1, GMIP, GPNMB, GPR132, GPR141, GPR174, GPR18, GPR183, GPR34, GPR55, GPR65, GRAP2, GRAPL, GRTP1, GYG2, GZMA, GZMK, GZMM, HACD4, HAVCR1, HCLS1, HEXA, HLA-DMA, HTRA1, HUS1, ICOS, IFI30, IGSF1, IGSF6, IKZF3, IL18, IL18BP, IL18R1, IL21R, IL2RA, IL2RB, IL2RG, INF2, INPP5D, INPPL1, IPCEF1, IRF5, ITGAD, ITGB2, ITK, JAK3, JAML, KLHDC3, LAMA3, LAPTM5, LCK, LCP1, LCP2, LECT2, LGALS3, LGMN, LIPA, LITAF, LPAR6, LPXN, LRG1, LRRK2, LY86, LY96, LYN, MAFB, MAST3, MATN1, MERTK, MFNG, MGAT5B, MGST2, MICAL1, MIEF2, MILR1, MPEG1, MVK, MYO1E, MYO1F, MYO1G, MYO7A, NCF2, NCF4, NCKAP1L, NEFH, NEURL1, NINJ1, NLRC3, NME1, NOD1, NPC2, NTMT2, OMG, ORC6, P2RY13, P2RY6, P2RY8, PAPPA, PAX9, PDCD1, PDCD1LG2, PHACTR3, PIGG, PIK3R5, PINLYP, PLAU, PLTP, PMAIP1, PPEF1, PPM1J, PRAM1, PRCP, PRDM1, PRF1, PRKCB, PSTPIP1, PTAFR, PTK2B, PTPN22, PTPN6, PTPN7, PTPRC, RAB37, RAB44, RAC2, RADIL, RALGPS2, RASAL3, RASSF2, RASSF5, RGL4, RGS14, RGS19, RHBG, RHOG, RHOH, RNASE6, RUFY4, RUNX3, RXFP2, S100A10, S100A16, SAMSN1, SASH3, SCIN, SERINC2, SH2D1A, SH2D1B, SH2D2A, SH3BP1, SH3KBP1, SIX5, SKAP1, SLA, SLAMF1, SLC24A4, SLC25A42, SLC2A6, SLC44A5, SLC49A3, SLC4A8, SLC66A3, SLC9A5, SLC9A9, SMOX, SOD3, SPI1, SPP1, STAB1, STAT4, SYK, SYNGR3, TAGAP, TAGLN2, TARP, TBX21, TDRD9, TENT5A, TENT5B, TGFB1, TGM3, TIFA, TLR2, TLR4, TLR7, TM4SF19, TMEM156, TMEM268, TMEM62, TMPRSS13, TNC, TNFRSF18, TNFSF8, TRAT1, TSEN15, TXK, UAP1L1, UBASH3A, WDFY4, XCL1, ZAP70, ZSWIM1
Column: mmc8.xlsx-TBC-Table_S5_List_of_genes_in_the_WGCNA_modules

Genes (694): A4GALT, AADAT, AASS, ABAT, ABTB2, ACKR3, ACVRL1, ADAMTS1, ADAMTS12, ADAMTS15, ADGRA1, ADGRA2, ADGRF5, ADGRG1, ADGRL4, ADM, ADORA1, ADORA2A, AEBP1, AFAP1, AFAP1L2, AGXT2, AHNAK2, AIDA, AKAP12, AKT3, ALAD, ALAS1, ALCAM, ALDH2, ALOX5, AMMECR1, AMOTL2, ANGPT2, ANGPTL2, ANKRD10, ANKRD50, ANKS1A, ANO1, ANO5, ANO6, APBA1, APBB2, APEH, APOD, AQP3, ARAP3, ARHGAP10, ARHGAP26, ARHGAP31, ARHGAP6, ARHGEF10, ARHGEF12, ARHGEF2, ARHGEF9, ARL15, ARSH, ASMTL, ATP1B3, ATP2A3, ATP8A1, ATRN, B4GALT6, BAMBI, BCAR3, BDKRB1, BEST4, BFSP1, BGN, BMPR2, BTBD19, BTBD7, C1QTNF1, C1QTNF5, CAB39L, CABLES2, CACFD1, CADM1, CALCA, CALCRL, CALD1, CAPN11, CAST, CAV1, CAV2, CAVIN1, CBFA2T2, CBFA2T3, CBS, CCBE1, CCDC80, CCDC85A, CCM2L, CCN1, CD200, CD274, CD40, CD59, CD74, CD93, CD99, CDC42BPA, CDC42EP3, CDH5, CDK17, CDS2, CEP170, CERCAM, CFAP90, CH25H, CHDH, CHMP4C, CHST3, CHST7, CHSY1, CIITA, CIPC, CLEC3B, CLIC2, CLIP2, CLTRN, CMTM6, CMTM8, CNKSR3, CNPPD1, CNTN1, COL23A1, COL4A1, COL4A2, COL6A3, COLQ, CPAMD8, CRACR2A, CRAMP1, CREB1, CREB3L2, CRELD1, CRIM1, CRISPLD1, CSPG4, CTBP2, CTIF, CTTNBP2NL, CX3CL1, CXCL12, CXXC5, CYBRD1, CYGB, CYP27A1, DAAM2, DAB1, DCAF10, DCHS1, DCN, DDR2, DENND2A, DENND5A, DGKD, DHH, DIPK2A, DIPK2B, DISP3, DLC1, DLL4, DNAAF9, DOCK1, DOCK4, DOCK9, DPT, DPYSL2, DRD1, DUSP10, DZIP1L, EBF1, EBF3, ECHDC1, ECRG4, ECSCR, EFEMP1, EFNB2, EGFL7, EGLN1, EGLN3, EGR1, ELAPOR2, ELK3, ELK4, ELMO1, ELN, ELOVL7, EMCN, EMILIN2, EMP1, EMP2, ENDOD1, ENG, ENO1, EOGT, EPB41L2, EPHA2, EPHA4, EPHB1, ERBIN, ERG, ESYT2, ETS1, EYA2, F2RL2, F2RL3, F3, FA2H, FAHD2A, FAM124B, FAM131B, FAM174B, FAM219A, FAT4, FBLN2, FBLN5, FBLN7, FBXL7, FBXO21, FGD5, FGF7, FGFR4, FGL2, FGR, FHL1, FHOD1, FILIP1L, FKBP9, FLI1, FLT1, FLT4, FNBP1, FNDC3B, FOXP2, FYCO1, FZD6, FZD8, GAB2, GAB3, GALNT10, GALNT12, GALNT18, GAS6, GAS7, GATA2, GFOD1, GGT5, GJA4, GJC2, GJC3, GLI3, GLS2, GLT8D2, GLYCTK, GM2A, GNAI1, GNAI2, GNPNAT1, GPR21, GPR50, GPR63, GRAMD1C, GSN, GSTO2, GTSF1, GUCY1A1, GUCY1A2, GULP1, H3C15, HDAC7, HEG1, HEY1, HHIPL1, HIC1, HIVEP3, HLX, HMCN1, HMGCS1, HOPX, HOXB1, HOXB2, HOXB4, HPGDS, HRH1, HS3ST1, HSCB, HSD3B1, HSPA12A, HSPD1, HSPG2, HTR2A, HTR2B, HUNK, HYAL2, ID1, IGF2BP2, IGFBP7, IGSF21, IHH, IL34, INAFM2, INPP4A, INPP5J, IQGAP3, ISYNA1, ITGA1, ITGA6, ITGB1, ITPKC, ITPRIP, ITPRIPL2, JAG1, JAG2, JAGN1, JAM2, JCAD, JUP, KANK3, KATNAL1, KCNH2, KCNJ15, KCNJ8, KCNMB2, KCNQ5, KDM1B, KDR, KHDRBS3, KIAA1549, KIF13B, KIF1B, KIRREL1, KIT, KLC1, KLF2, KLHL14, KMT2A, KYNU, LAMA4, LAMA5, LAMB2, LAP3, LATS2, LDB2, LFNG, LGR5, LHFPL1, LHX6, LIFR, LMTK1, LNPEP, LOX, LOXL1, LPL, LRAT, LRCH1, LRFN5, LRP6, LRP8, LRRC8C, LUM, LYPLAL1, MAGI2, MAK, MALL, MAP3K3, MAP7D2, MAP9, MATN2, MCF2L, MCOLN3, MECOM, MEGF10, MEOX2, MFAP5, MGA, MGAT3, MGAT5, MID1, MID2, MIDEAS, MIF, MINDY4, MLXIP, MMAB, MMD2, MMP2, MMP28, MMRN2, MRM2, MRPL10, MRPS6, MRTFA, MSN, MTMR10, MTMR2, MTMR7, MUC13, MXRA8, MYCT1, MYH9, MYO1A, MYOF, MYOZ3, N4BP2, NAV1, NCOA3, NEGR1, NFATC1, NFKBIA, NHEJ1, NHSL3, NIBAN1, NIBAN2, NIP7, NKAIN4, NOTCH1, NOVA1, NPB, NPDC1, NPNT, NPR2, NPTXR, NPW, NRARP, NRK, NRP1, NT5C1B, NTN4, NTNG2, NTRK2, NUDT1, OGFRL1, OLFML1, OLFML2A, ONECUT3, ORAI1, OSMR, OXNAD1, P2RY12, PAK6, PALM, PARVA, PARVG, PCBD1, PCDH12, PCDH19, PCDHGC3, PCSK2, PDE10A, PDE7B, PDGFB, PDGFD, PDGFRB, PDZD2, PEAK1, PEAR1, PEBP4, PECAM1, PFKL, PGF, PGK2, PHACTR2, PHETA1, PHLDB1, PHTF2, PIANP, PIEZO1, PIK3CD, PKN3, PLAC9, PLAT, PLCB2, PLCB4, PLCG2, PLCL2, PLD1, PLEKHG5, PLSCR1, PLXDC2, PLXND1, PMP22, PODXL, POFUT4, POP5, POSTN, PPFIBP1, PPP1R17, PPP2R2B, PPP3CA, PREX2, PRICKLE1, PRKAR2B, PRR5L, PRRC2B, PRRX2, PRSS23, PRTG, PSAT1, PTGES, PTPRB, PTPRM, PTPRR, PXDN, PXYLP1, PYCR3, RAB11FIP2, RAB3B, RAI14, RALGAPA2, RANBP3L, RAPGEF3, RAPGEF4, RAPGEF5, RASD2, RASGRP1, RASGRP3, RASSF8, RBMS3, RC3H2, RCAN1, REC8, RERGL, RFLNB, RFX7, RGCC, RGS12, RGS3, RGS8, RHOBTB3, RIPOR1, RNF144A, ROBO4, ROCK2, ROR2, RSPO1, RTN1, RTN4RL1, S100A14, S1PR3, SACS, SARS1, SASH1, SCARA3, SCARF2, SCG2, SCRIB, SDC3, SDF2, SDK2, SEC24D, SECISBP2L, SELE, SEMA3F, SEMA3G, SEMA4B, SEMA6A, SEMA6C, SERPINB1, SERPINE2, SERTM1, SFMBT1, SH2D3C, SIK1, SIPA1, SKI, SLC14A2, SLC16A4, SLC18A2, SLC25A21, SLC4A11, SLC52A3, SLC7A7, SLCO3A1, SLIT3, SLK, SMURF1, SMURF2, SNRK, SOCS1, SOX17, SOX18, SOX7, SPOPL, SPRY1, SPRY2, SPRY3, SPTBN1, SRGAP3, SSTR4, ST3GAL1, ST8SIA4, STARD8, STARD9, STRN, STUM, STXBP4, SVEP1, SWAP70, SYCP1, SYNGAP1, SYPL1, SYTL4, TACC1, TACR1, TAF10, TAMALIN, TBC1D4, TBX1, TC2N, TCF3, TCF4, TCF7L1, TEAD1, TEC, TECTA, TEK, TERF2IP, TET2, TEX30, TFPI, TGFB3, TGFBR2, TGFBR3, THBS1, THSD1, TIAM1, TIAM2, TIE1, TIMM10, TIMP4, TINAGL1, TJP1, TJP2, TLN1, TMEM177, TMEM204, TMEM26, TMTC1, TMTC2, TNFAIP3, TNFRSF1A, TNFRSF25, TNS2, TNXB, TOR1AIP1, TP53I11, TPM2, TRHDE, TRIB2, TRIM47, TRIO, TRPC6, TRPM1, TSPAN14, TSPAN15, TSPAN18, TSPAN4, TTBK1, TUB, UBASH3B, UNC5B, USHBP1, USP53, UTRN, VCAM1, VEGFD, VGLL3, VIP, VMA12, VSIR, VWA1, VWF, WDFY3, WFDC1, WNT5A, WNT9A, WSCD1, WWC2, WWC3, ZC2HC1A, ZC3H12D, ZDHHC14, ZDHHC8, ZEB2, ZNF366, ZNF385B, ZNF385D, ZNF423, ZNF503, ZNF618, ZSWIM6
Column: mmc8.xlsx-TBC-Unnamed_1

Genes (517): ABCB1, ABCD4, ABHD2, ABHD3, ACAA2, ACAD9, ACADL, ACADS, ACADSB, ACAT1, ACMSD, ACO2, ACOT11, ACOT13, ACOT8, ACTA2, ACYP2, ADCY7, ADHFE1, ADI1, ADRA2A, AGL, AIFM1, AKAIN1, ALDH4A1, ALDH5A1, ALDH6A1, AMIGO2, AMY2A, ANK3, ANXA8L1, AQP9, ARAP2, ARMC9, ART4, ATP2B2, ATP5F1B, ATP5F1C, ATP5F1D, ATP5F1E, ATP5IF1, ATP5MC1, ATP5MC2, ATP5MC3, ATP5ME, ATP5MF, ATP5MG, ATP5MJ, ATP5MK, ATP5PB, ATP5PD, ATP5PF, ATP5PO, ATXN3, AUH, AUTS2, B3GNT5, BCKDHA, BCKDHB, BEAN1, BLVRA, BMP6, C1QBP, C1QTNF4, C1orf159, CAD, CAPS2, CASP14, CASS4, CATSPERE, CCDC102A, CCDC125, CD9, CDCP1, CDHR3, CDKL2, CENPX, CEP152, CEP83, CGAS, CHCHD10, CHCHD2, CHCHD3, CHST11, CHST9, CLCN2, CLCN5, CLN6, CLPX, CLUH, COL7A1, COQ10B, COQ3, COQ7, COQ9, COX4I1, COX5A, COX5B, COX6A1, COX6C, COX7B, COX7C, COXFA4, CPT2, CRAT, CSF3R, CSRP2, CTSA, CXCR1, CXCR4, CYCS, CYP26B1, CYSLTR1, D2HGDH, DAPK2, DAW1, DBT, DCLK1, DCLK2, DDX25, DECR1, DENND5B, DERA, DEXI, DGLUCY, DISP1, DLAT, DLD, DLST, DNAAF4, DNAJC28, DNM3, DOK1, DOK4, DPF3, DRP2, ECH1, ECHDC2, ECHDC3, ECHS1, ECI1, EDA2R, EEF2K, ENPP1, ESRRG, ETFA, ETFDH, ETFRF1, ETV7, EXOC3L1, FAM162A, FBP2, FBXO31, FDX1, FGD4, FH, FIGNL2, FJX1, FLNB, FN3K, FOXI1, FOXN4, FREM2, FRMD1, FRZB, FUT4, FZD9, GALC, GALNT1, GALNT3, GAPDH, GATD3, GCNT1, GDPD5, GFM1, GLRX5, GLUD2, GNG10, GOT1, GOT2, GPD1, GPI, GPRIN2, GREM2, GRID1, GRIP1, GRK3, GRPEL1, GRSF1, GSTK1, H3C15, HADH, HADHA, HADHB, HAND2, HIBADH, HIBCH, HINT2, HOXA2, HOXA3, HOXA7, HOXB5, HOXB7, HPDL, HRH2, HTR1B, HYDIN, IDH2, IDH3B, IFTAP, IGLL1, IGSF10, IMMT, INHBA, IRF4, ISCU, ISM1, ITGA3, ITGA8, ITGB4, IVD, JCHAIN, JPH1, KALRN, KCNG2, KCNK5, KCNMB1, KGD4, KIF21A, KIF21B, KLF15, KLF5, KLHL25, KRT10, KRT24, KRT7, KYAT1, LACTB2, LAMP3, LARP4, LDB3, LDHB, LDHD, LHPP, LINGO3, LMNB1, LPAR2, LPAR5, LPCAT2, LSAMP, LTK, LUZP2, MAP3K20, MAPK4, MAPKAPK2, MARCKS, MB21D2, MCCC2, MCEE, MCRIP2, MDH1, MDH2, METAP1D, MFN1, MGARP, MGST3, MICOS13, MIMS1, MIPEP, MIX23, MMP9, MMUT, MOSPD1, MPC1L, MPC2, MPP1, MREG, MRPL15, MRPL2, MRPL37, MRPL39, MRPS22, MRPS27, MRPS35, MRPS9, MRS2, MT-ATP6, MT-ATP8, MT-CO1, MT-CO2, MT-CO3, MT-CYB, MT-ND1, MT-ND2, MT-ND3, MT-ND4, MT-ND4L, MT-ND5, MT-ND6, MTHFD1L, MTRFR, MTURN, MTUS1, MTX2, MX1, MYB, MYO5C, MYO6, NAV2, NCBP2AS2, NDST4, NDUFA1, NDUFA10, NDUFA11, NDUFA12, NDUFA13, NDUFA2, NDUFA5, NDUFA6, NDUFA8, NDUFA9, NDUFAB1, NDUFB10, NDUFB2, NDUFB3, NDUFB4, NDUFB5, NDUFB6, NDUFB8, NDUFB9, NDUFC2, NDUFS1, NDUFS2, NDUFS3, NDUFS4, NDUFS5, NDUFS6, NDUFS7, NDUFS8, NDUFV1, NDUFV2, NECAB3, NIM1K, NIPAL1, NIPSNAP2, NKD1, NNT, NRAP, NSMF, NTN3, NUAK2, OCIAD2, OGDH, OLFM3, OPA3, OSBPL6, OXSM, P2RX1, PACRG, PAG1, PANX2, PAOX, PARK7, PARP8, PCCA, PCCB, PCSK9, PDE4C, PDHA2, PDHB, PDHX, PFDN1, PGAM1, PGM1, PGPEP1L, PHB2, PHKA2, PHYH, PIK3C2G, PITX3, PLA2G4B, PLEKHA7, PLEKHM3, PLIN5, PLXNB3, PLXNC1, POLN, PPARGC1A, PPIF, PPP1R3C, PRDX3, PRKAG3, PRKN, PRNP, PROX1, PTGES2, PTGES3L, PTP4A3, RAB39A, RAMP3, RASGEF1A, RASL11A, RCL1, RDH14, RIMS1, RIPOR2, RND2, RND3, RNLS, ROMO1, RPL3L, RPP25, SAMD4A, SAMM50, SAR1B, SARM1, SCN9A, SCUBE2, SDC4, SDHA, SDHB, SDHC, SDHD, SEMA3A, SEPTIN2, SKIDA1, SLC19A2, SLC1A1, SLC1A4, SLC20A2, SLC25A29, SLC25A3, SLC25A30, SLC25A34, SLC25A4, SLC25A5, SLC38A3, SLC41A3, SLC75A1, SLC7A5, SMOC2, SMTNL1, SMYD1, SNX25, SOD2, SORBS2, SPATA46, SPINK2, ST3GAL3, ST7, STAMBPL1, STK17A, STON1, SUCLG1, SYPL2, SYT16, SYTL1, TBX2, TBXT, TCAIM, TCEA3, TCF24, TENT5C, TFB2M, TIGAR, TIMM8A, TLCD4, TMC7, TMCC3, TMEM109, TMEM141, TMEM150B, TMEM70, TMEM82, TMEM9, TNFRSF1B, TNFSF11, TNFSF13B, TNIP2, TNIP3, TNNC1, TOMM6, TOR4A, TOX, TPI1, TPM1, TPRA1, TRAF1, TRAF5, TRERF1, TRPM7, TRPM8, TSTD1, TUBB2A, TUBB2B, UGP2, UQCC5, UQCR10, UQCR11, UQCRB, UQCRC1, UQCRC2, UQCRFS1, UQCRHL, UQCRQ, USF3, USP12, USP2, VAMP2, VDAC2, VSTM2B, VWA8, WDR86, WEE1, XIRP1, ZNF488, ZNF831
Column: mmc8.xlsx-TBC-Unnamed_2

Paper: PMC11910141 (part 1 of 5)
